Paper: PMC10511385
Gene lists read by software from the paper's tables and supplementary files (Rummagene). Names were converted to human gene symbols, whatever the organism studied; row order is not kept.

Column: 40792_2023_Article_1751.nxml--Gene_Symbol
Caption: Uniquely mapped reads were approximately 45 million (88%), 64 million (87%), and 49 million (9**1**)  Comparison of gene expression between FL-HCC and young HCCFL-HCC(n=5)VCANCCDC80NTSPCSK1AKAP12TFCOL1A2COL1A1COL3A1CRPSLC16A14DCNEPHX1PLA2G2ACTHTMEM45ALUMOATF2RARRES2SERPIND1KRT7APOA2MUC13TATAHSGHPDSCDSDSSERPINC1APOETTRGSTA1APOA1FABP1
Genes (35): VCAN, LUM, RARRES2, EPHX1, HPD, SERPINC1, OAT, SDS, PLA2G2A, NTS, CCDC80, COL1A2, CTH, APOE, TTR, PCSK1, AKAP12, COL3A1, APOA2, TAT, SCD, AHSG, SERPIND1, MUC13, APOA1, FABP1, F2, DCN, CRP, SLC16A14, KRT7, GSTA1, TMEM45A, COL1A1, TF
